Paper: PMC11192024
Gene lists read by software from the paper's tables and supplementary files (Rummagene). Names were converted to human gene symbols, whatever the organism studied; row order is not kept.

Column: peerj-12-17542-s003.xlsx-Sheet1-Table_S3_The_sequences_of_siRNAs_used_in_the_study
Genes (6): CEACAM8 ELANE GAPDH LCN2 LTF MPO

Column: peerj-12-17542-s004.xlsx-DEGs-DEGs
Genes (232): ABCA13 ADAMTS3 ADM ADORA3 AIG1 ALPL AMFR ANXA3 ANXA5 APOBEC3B AREG ARRDC3 ARSG ATP13A3 ATP2B1 BLOC1S1 BPI C3AR1 CACNA1E CALM2 CAMK1D CASS4 CBLB CCNA1 CCNA2 CCR1 CCR3 CD151 CD163 CD177 CD2 CD24 CD274 CD44 CD63 CD9 CDC20 CDK1 CEACAM4 CEACAM6 CEACAM8 CELF2 CFD CHI3L1 CISD1 CKS2 CLEC1B CLEC4E CLU COX7B COXFA4 CPM CTSC CTSG CYP19A1 CYP4F3 DAAM2 DACH1 DEFA4 DNAJC13 DNAJC9 DPEP2 DTL DYNLL1 ECHDC3 EIF2AK2 ELANE ELMO1 ERGIC1 ERLIN1 ERN1 EXOSC4 FADS2 FAM20A FCER1G FCGR1A FECH FGF13 FGFBP2 FKBP5 FOLR3 FOXP1 GAB2 GALNT2 GALNT3 GCH1 GIMAP4 GNA15 GNLY GPR137B GPR155 GPR84 GRAMD1C GSTO1 GZMB HEMGN HGSNAT HIPK2 HK3 HLA-DPA1 HLA-DPB1 HLA-DRA HP HPGD HPR HPSE HRH4 HSH2D HSPB1 IFI16 IFIT2 IL2RB IRS2 ITGA2B ITGA7 KCNMA1 KIF11 KLRD1 KLRF1 KREMEN1 LAIR1 LAPTM4B LCN2 LDLR LGALS1 LILRA5 LPP LTA4H LTF MAPK6 MGST1 MKI67 MME MMP8 MMRN1 MPO MPZL2 MPZL3 MRPL41 MRPL51 MS4A14 MTHFD2 MTRR MYL9 MYO10 NDST1 NDUFA1 NEDD4 NEDD9 NLRC4 NLRP1 NRN1 ODC1 OLFM4 P4HA1 PAPSS1 PCOLCE2 PDCD1LG2 PDE3B PDGFC PER1 PFKFB2 PHOSPHO1 PI3 PIK3AP1 PIWIL4 PKN2 PLA2G7 PLB1 PNP PRCP PRDM1 PRF1 PRKDC PROS1 PSMF1 PTGDR PTGER2 PTGS1 PTGS2 RBP7 RDX REPS2 RETN RGS2 RNASE2 RNASE6 RPIA RPS6KA5 RRM2 RUNX2 SAP30 SCPEP1 SDHC SEC24A SEC61A2 SEL1L3 SELP SH2D1B SHCBP1 SIGLEC10 SLAMF7 SLC11A1 SLC39A8 SMPDL3A SMU1 SNCA STOM SULF2 SYCP2 SYNE2 TCN1 TDRD9 TLR10 TLR5 TMTC1 TNFRSF17 TNFSF8 TOP2A TPST1 TPST2 TPX2 TREML1 TSPO TUBB2A TXK TYMS UBE2F UBE2J1 VNN1 WSB2 ZBTB16
